Paper: PMC3901675
Gene lists read by software from the paper's tables and supplementary files (Rummagene). Names were converted to human gene symbols, whatever the organism studied; row order is not kept.

Column: pone.0086117.pdf-1-Unnamed_3
Genes (5): PTGS2 TNF TJP1 GAPDH IL6
